Paper: PMC7987945
Source: Rummagene, which extracts columns of genes from supplementary tables. Genes are given as human symbols even where the study used another organism, and not in the table's order.

Column: Table_11.XLSX-Co-expressed_DEGs-Name
Caption: LWF and LYF follicles, 35 of known genes were concentrated on (Figure 4 and **Supplementary Table 16**)  Co-expressed DEGs in LWF and LYF follicles of HR and LR hens  Click here for additional data file
Genes (27): EDA2R, FSD2, GABRA1, MRTO4, HSPB7, PIK3R1, MAFA, DIPK1C, GCNT4, DNER, ICOS, JCHAIN, ACSBG1, DYNLRB2, CDKN1A, THEMIS, CNTFR, SLC5A1, DPT, NDUFAB1, RYR2, KCNG1, TRPM2, NCAM2, B3GAT2, IL1RAPL1, DEGS2

Column: Data_Sheet_2.docx-2-Down_Gene
Caption: 71 DEGs (57 up- and 14 down-regulated) were encircled in the 11 signaling pathways (**Supplementary Table 13**)  Enriched KEGG pathways and DEGs in ovarian LYF follicles of HR and LR hens  Click here for additional data file
Genes (6): SLC5A1, CDKN1A, SSTR2, ST6GALNAC1, DAO, EDA2R

Column: Table_10.XLSX-Co-expressed_DEGs-Name
Caption: LYF follicles were enriched (Figure 1D) and 42 of known genes were focused on (**Supplementary Table S15**)  Co-expressed DEGs in SYF and LYF follicles of HR and LR hens  Click here for additional data file
Genes (29): MARCO, CHRM4, GABRB2, JCHAIN, AKAP6, CILP, CALHM5, SERPINF2, ATP2B3, OBSCN, CEP162, STMN3, FOLR1, SLA, HRH1, CSMD1, ATF3, SLC1A2, ARSI, GABRA1, DOCK3, IFI6, CCKBR, RORB, PLPP4, NDUFAB1, NCAM2, XIRP1, HPGD

Column: Table_9.XLSX-co-expressed_DEGs-Name
Caption: Co-expressed DEGs in LWF and SYF follicles of HR and LR hens  Click here for additional data file
Genes (22): NALCN, NCAM2, ADRB2, ANKDD1A, NDUFAB1, ADGRD1, GABRA1, LY96, POSTN, JCHAIN, P2RX1, IFIT5, FBP1, GPR65, BLK, MX1, CMPK2, CAB39L, SIM2, TREM2, OASL, CSMD3

Column: fgene-12-622751.nxml--Gene; fgene-12-622751.nxml--Genes
Caption: genes are listed in Table S14 including P2RX1, CAB39L, BLK, CSMD3, GPR65, and ADRB2 (**Table 3**)  Characterization of key co-expressed DEGs in LWF, SYF, and LYF follicles of HR and LR hensP2RX1CAB39LBLKCSMD3GPR65ADRB2CSMD1PLPP4ATF3PRLLSTMN3RORBPIK3R1PERP1ACSBG1MRTO4CDKN1AEDA2RGABRA1NDUFAB1NCAM2LOC424014
Genes (19): CAB39L, CDKN1A, NCAM2, GPR65, PLPP4, STMN3, CSMD1, GABRA1, MRTO4, BLK, ACSBG1, PIK3R1, P2RX1, CSMD3, NDUFAB1, EDA2R, ADRB2, RORB, ATF3
